Source: Rummagene, which extracts columns of genes from supplementary tables. Genes are given as human symbols even where the study used another organism, and not in the table's order.

Genes (795): AARS1 ABCC3 ABCC8 ABL1 ADAMTS16 ADRA2A AGO4 AGT AK1 AKT1 AKT2 ALDH1L1 AMBRA1 AMIGO2 ANAPC15 ANXA1 APC APEX1 APOE ARC ARHGAP24 ARID1A ASB2 ASB7 ASH2L ASPH ATF3 ATG14 ATG3 ATG5 ATG7 ATG9A ATM ATP6V0E1 ATP6V1A ATR AXL B3GNT5 BAD BAG3 BAG4 BAK1 BARD1 BAX BBC3 BCAS1 BCL10 BCL2 BCL2A1 BCL2L1 BCL2L11 BCL2L2 BDNF BECN1 BID BIK BIN1 BIRC2 BIRC3 BIRC5 BLK BLM BLNK BMI1 BNIP3 BNIP3L BOK BOLA2 BRAF BRCA1 BRD2 BRD3 BRD4 BTK C1QA C1QB C1QC C3 C3AR1 C4A C5AR1 C6 CABLES1 CALCOCO2 CALR CAMK4 CASP1 CASP2 CASP3 CASP4 CASP6 CASP7 CASP8 CASP9 CASS4 CCDC127 CCL1 CCL2 CCL3 CCL4 CCL5 CCL7 CCL8 CCNG2 CCNI CCR2 CCR5 CD109 CD14 CD163 CD19 CD209 CD24 CD244 CD300LF CD33 CD36 CD3D CD3E CD3G CD40 CD44 CD47 CD6 CD68 CD69 CD70 CD72 CD74 CD83 CD84 CD86 CD8A CD8B CDC25A CDC7 CDK20 CDKN1A CDKN1C CEACAM3 CFLAR CGAS CH25H CHEK1 CHEK2 CHN2 CHST8 CHUK CIDEA CIDEB CKS1B CLCF1 CLDN5 CLEC7A CLIC4 CLN3 CLSTN1 CNN2 CNOT10 CNP CNTNAP2 COA5 COL6A3 COTL1 COX5B CP CPA3 CREB1 CREBBP CREM CRIP1 CRLF2 CRYBA4 CSF1 CSF1R CSF2RB CSF3R CSK CSNK2A2 CST7 CTSE CTSF CTSS CTSW CX3CL1 CX3CR1 CXCL10 CXCL9 CYCS CYP27A1 CYP7B1 CYTIP DAB2 DAPK1 DDB2 DICER1 DLG1 DLG4 DLX1 DLX2 DNA2 DNMT1 DNMT3A DNMT3B DOCK1 DOCK2 DOT1L DST DUOXA1 DUSP7 E2F1 EED EEF2K EGFR EGR1 EHMT2 EIF1 EMCN EMP1 ENPP6 ENTPD2 EOMES EP300 EPCAM EPG5 EPSTI1 ERBB3 ERCC2 ESAM ETS2 EXO1 EZH1 EZH2 F3 FA2H FABP5 FADD FANCC FANCD2 FANCG FAS FASLG FBLN5 FCAR FCER1G FCGR1A FCGR2B FCGR3A FCRLA FCRLB FDXR FEN1 FGD2 FGF13 FGL2 FKBP5 FLT1 FOS FOXP3 FPR1 FSCN1 FYN GADD45A GADD45G GAL3ST1 GBA1 GBP2 GCLC GDPD2 GJA1 GJB1 GNA15 GNLY GPR183 GPR34 GPR62 GPR84 GRAP GRIA1 GRIA2 GRIA4 GRIN2A GRIN2B GRM2 GRM3 GRN GSN GSTM1 GUSB GZMA GZMB H1-3 H2AX HAT1 HCAR2 HDAC1 HDAC2 HDAC4 HDAC6 HDC HELLS HIF1A HILPDA HIRA HLA-E HMGB1 HMOX1 HOMER1 HPGDS HPRT1 HPS4 HRK HSD11B1 HSPB1 HUS1 ICAM2 IFI30 IFIH1 IFITM2 IFITM3 IFNAR1 IFNAR2 IGF1 IGF1R IGF2R IGSF10 IGSF6 IKBKB IKBKE IKBKG IL10 IL10RB IL13 IL15 IL15RA IL17A IL18 IL1A IL1B IL1R1 IL1R2 IL1RAP IL1RN IL21R IL22 IL2RG IL3 IL31 IL33 IL36A IL36R IL3RA IL4 IL5 IL6 IL6R IL9 INPP5D IQSEC1 IRAK1 IRAK2 IRAK3 IRAK4 IRF1 IRF2 IRF3 IRF4 IRF6 IRF7 IRF8 ISLR2 ITGA6 ITGA7 ITGAM ITGAV ITGAX ITGB5 JAG1 JAM2 JARID2 JUN KAT2A KAT2B KCND1 KCNJ10 KCNK13 KDM1A KDM1B KDM2A KDM2B KDM3A KDM3B KDM4A KDM4B KDM4C KDM4D KDM5A KDM5B KDM5C KDM5D KDM6A KIF2C KIR3DL1 KIT KLRB1 KLRD1 KLRK1 KMT2A KMT2C LACC1 LAG3 LAIR1 LAMP1 LAMP2 LARS1 LCN2 LDHA LDLRAD3 LFNG LGMN LIG1 LILRB4 LINGO1 LMNA LMNB1 LOX LRG1 LRRC25 LRRC3 LSR LST1 LTA LTB LTBR LTC4S LY9 LYN MAFB MAFF MAG MAL MAN2B1 MAP1LC3A MAP2K1 MAP2K4 MAP3K1 MAP3K14 MAPK10 MAPK12 MAPK14 MAPT MARCO MAVS MBD2 MBD3 MCM2 MCM5 MCM6 MDC1 MDM2 MEF2C MERTK MFGE8 MGMT MMP1 MMP12 MMP13 MMP14 MMP3 MMP8 MMP9 MOBP MOG MPEG1 MPG MR1 MRE11 MS4A1 MS4A2 MS4A4A MSH2 MSN MSR1 MTO1 MVP MYC MYCT1 MYD88 MYORG MYRF NBN NCAPH NCF1 NCOR1 NCOR2 NCR1 NEFL NFE2L2 NFKB1 NFKB2 NFKBIA NFKBIE NGF NGFR NINJ2 NKG7 NLGN1 NLGN2 NLRP3 NOD1 NOSTRIN NPL NPNT NPTX1 NQO1 NRGN NRM NRP2 NTHL1 NWD1 OAS1 OGG1 OLFML3 OPALIN OPTN OSGIN1 OSM OSMR P2RX7 P2RY12 PACC1 PACSIN1 PADI2 PAK1 PARP1 PARP2 PCNA PDPN PECAM1 PEX14 PIK3CA PIK3CB PIK3CD PIK3CG PIK3R1 PIK3R2 PIK3R5 PILRA PILRB PINK1 PLA2G4A PLA2G5 PLCG2 PLD1 PLD2 PLEKHB1 PLEKHM1 PLLP PLP1 PLXDC2 PLXNB3 PMP22 PMS2 PNOC POLE PPFIA4 PPP3CA PPP3CB PPP3R1 PPP3R2 PRDX1 PRF1 PRKACA PRKACB PRKAR1A PRKAR2A PRKAR2B PRKCE PRKCQ PRKDC PROS1 PSEN2 PSMB8 PTEN PTGER3 PTGER4 PTGS2 PTMS PTPN6 PTPRC PTTG1 PTX3 PYCARD RAB6B RAB7A RAC1 RAC2 RAD1 RAD17 RAD50 RAD51 RAD51B RAD51C RAD9A RAG1 RALA RALB RAPGEF3 RB1CC1 RBFOX3 RELA RELB RELN RGL1 RHOA RIGI RIPK1 RIPK2 RNF8 RPA1 RPL28 RPL29 RPL36AL RPL9 RPS10 RPS2 RPS21 RPS3 RPS9 RRM2 RSAD2 RTN4RL1 S100A10 S100A12 S100B S1PR3 S1PR4 S1PR5 SALL1 SELL SERPINA3 SERPINE1 SERPINF1 SERPING1 SESN1 SESN2 SETD1A SETD1B SETD2 SETD7 SETDB1 SFTPD SH2D1A SHANK3 SIGLEC1 SIGLEC8 SIN3A SIRT1 SLAMF8 SLAMF9 SLC10A6 SLC17A6 SLC17A7 SLC1A3 SLC2A1 SLC2A5 SLC44A1 SLC6A1 SLCO2B1 SLFN11 SMARCA4 SMARCA5 SMARCD1 SMC1A SNCA SOCS3 SOD2 SOX10 SOX4 SOX9 SPHK1 SPIB SPINT1 SPP1 SQSTM1 SRGN SRXN1 ST3GAL6 ST8SIA6 STAT1 STAT3 STAT6 STEAP4 STING1 STMN1 STX18 SUMO1 SUPT7L SUV39H1 SUV39H2 SUZ12 SYK SYN2 SYP TADA2B TARBP2 TBC1D4 TBP TBR1 TBX21 TCIRG1 TCL1A TET1 TFG TGFA TGFB1 TGFBR1 TGM1 TGM2 TIE1 TIMELESS TIMP1 TLE3 TLR2 TLR4 TLR7 TM4SF1 TMC7 TMCC3 TMEM100 TMEM119 TMEM144 TMEM204 TMEM278 TMEM37 TMEM64 TNF TNFRSF10B TNFRSF11B TNFRSF12A TNFRSF13C TNFRSF17 TNFRSF1A TNFRSF1B TNFRSF25 TNFRSF4 TNFSF10 TNFSF12 TNFSF13B TNFSF4 TNFSF8 TOP2A TOPBP1 TP53 TP53BP2 TP73 TPD52 TPSB2 TRADD TRAF1 TRAF2 TRAF3 TRAF6 TRAT1 TREM1 TREM2 TRIM47 TRPA1 TRPM4 TSLP TSPAN18 TTR TUBB3 TUBB4A TXNRD1 TYROBP UGT8 ULK1 UNG UTY VAMP7 VAV1 VCF1 VEGFA VIM VPS4A VPS4B WAS WDR5 XCL1 XIAP XPNPEP1 XRCC6 ZBP1 ZNF367
Column: mmc2.xlsx-PN_L_vsHC-DEGs; mmc2.xlsx-AD_L_vsHC-DEGs; mmc2.xlsx-PS_L_vsHC-DEGs; mmc2.xlsx-PN_L_vsAD_L-DEGs; mmc2.xlsx-PN_L_vsPS_L-DEGs

Paper: PMC12666349
